Gene lists read by software from the paper's tables and supplementary files (Rummagene). Names were converted to human gene symbols, whatever the organism studied; row order is not kept.

Genes (5): KRT10, KRT20, KRT15, FUT1, H1-0
Column: materials-15-06728.nxml--Marking
Caption: to 20 m/s. Calcium-sodium grease was used as a lubricant in the drawing process. **Table 2**  Marking of technological variants of wires with zinc coatings, where v is the drawing speed and δ is the the zinc mass on the φ 2.2 mm wire surfaceKK10K15K20HH10H15H20

Paper: PMC9570963
